Paper: PMC11026436
Gene lists read by software from the paper's tables and supplementary files (Rummagene). Names were converted to human gene symbols, whatever the organism studied; row order is not kept.

Column: 41467_2024_47647_MOESM5_ESM.xlsx-Quiescent_basal_cell-gene
Genes (226): EIF3L, RSL1D1, H4C3, IGFBP5, IL1R2, SAA1, PNN, NSRP1, SLC3A2, EEF1D, CD151, BST2, HCFC1R1, LDHB, NME3, PIK3R1, NPC2, IMPA2, CIRBP, ITGB4, ITGA6, SON, GAPDH, CCND2, HSPA1A, SNRPD2, CH25H, AOPEP, SLC7A5, HSPA2, FLNA, EEF1B2, ST13, FAU, CHD9, NFIX, POSTN, CBR1, B2M, EIF3G, CXCL14, EGR1, COL17A1, LIMA1, SLC7A1, PDLIM1, EGFR, CALD1, PTMA, EIF3F, KRT14, UXT, LMO4, CUTA, SSR2, IFITM1, HSPA1B, C1R, ERP29, ALDH3A2, TMEM123, HNRNPH1, NOP53, KRT8, APEX1, ADH5, ATF3, JAG2, FHL2, SEC62, IFI16, RACK1, PLCG2, TOMM7, NCOA7, SOX4, CD74, HNRNPA1, PTMS, COL18A1, NUCLEOLIN, FUS, CCN1, BTF3, SLC25A6, MYC, ATRX, SESN3, FOS, AKAP9, IGBP1, KTN1, NPM1, EID1, BTG2, LAPTM4B, GPX1, PRNP, CD81, SYNE2, NBEAL1, NAP1L1, FAM133B, HSPD1, UBB, TP63, BEX3, HIGD2A, SRSF7, KRTCAP3, ZFP36L2, SOX6, TLE4, SET, IFI27L2, NR4A1, TP53AIP1, LMAN1, C12orf57, APP, PLAAT4, IMPDH2, NUCKS1, LY6E, COMMD6, PNRC1, CLNS1A, ATP1B3, IER2, N4BP2L2, DKK3, SNCA, TSLP, UBA52, SCPEP1, EEF2, PNISR, EIF3M, CRTAP, TAF1D, HLA-C, RSL24D1, NTRK2, SLC38A2, KRT15, SOX2, TNRC6B, SVIL, SELENOP, NOB1, CLU, JUN, BTG1, DLK2, GPNMB, FBL, MOXD1, HLA-B, TNC, PFDN5, TIMP1, TUBB, HNRNPA0, PPP1R16A, HLA-A, CNIH1, SPATS2L, GPX4, BCAM, ASS1, PSMB9, BOC, LGALS3BP, ANP32B, IRF1, SLC1A3, NSA2, CLSTN1, EIF3D, EIF3E, PARK7, ARPC1B, RBMX, TKT, CAV1, FXR1, LUC7L3, DEK, DST, NINJ1, HOOK2, CD44, NFIB, SOCS3, ESD, TOMM20, NPR3, CCNL1, MTDH, METAP2, WNT10A, FOSB, DLL1, PSME1, TSC22D1, IFITM3, THSD4, ETS2, WNT4, DDX5, ATP1A1, NFIC, NACA, SYF2, EIF2A, CAVIN1, HSP90AA1, LAMB3, HINT1, HSPH1, CAV2, HSP90AB1, DEGS1, DNAJA1, EIF4B, TXNIP

Column: 41467_2024_47647_MOESM5_ESM.xlsx-Basal_cell_cycling-gene
Genes (400): ANP32B, NFIC, ANAPC11, NUCKS1, DNAJA1, FUS, LSM2, CKS2, ATP1B3, ERH, HINT1, MTDH, HNRNPA1, SLBP, ANP32E, FBL, CSRP2, PRC1, NOP56, MKI67, RHEB, CYCS, HNRNPC, H2AZ1, HSPA8, TK1, MAZ, LMNB1, TPRKB, UBA52, HNRNPA3, GPNMB, ETFB, SLC25A3, CEP55, PTMS, DSC3, PPIA, SRSF7, PPIB, FOSB, CUTA, BTF3, PTN, S100A2, AKR1C2, SLC7A5, TPI1, CCT6A, DST, HIGD2A, COX6A1, HMGN3, KRT8, SMC1A, CAV1, HLA-C, IFT25, NOP58, RSL1D1, LY6D, TMA7, HNRNPA2B1, PSMB3, PNN, GSTO1, PSME2, PSMA3, HMGB1, YBX1, CBR1, KIF20B, LY6E, DDX21, KTN1, SLIRP, SLC25A6, LSM3, UXT, MAD2L1, ALDH7A1, KRT15, SRSF10, CCNB2, GGCT, TAGLN2, MGST1, TRMT112, PHPT1, TOP2A, ATP5F1D, HMMR, TOMM7, SRRM1, C12orf57, CDKN3, PFDN2, COX6C, YWHAH, NDUFB9, TUBB4B, CENPF, HNRNPK, H1-1, FOS, KRT5, MPC2, LMNB2, SRSF2, SFPQ, SNRPG, DNMT1, CCNB1, NCOA7, RAD21, NUSAP1, HLA-B, DHFR, CDC20, RBBP7, AKR1C1, IMPA2, HSP90AA1, FAU, PSMB8, PRXL2A, CCNA2, BUB3, SNU13, NMU, CCT3, TYMS, UQCRC1, TMPO, LSM7, CENPE, LSM5, TCP1, HSP90B1, B2M, PARK7, PRDX2, BANF1, ATP5MC3, LDHA, TOMM20, RAN, SET, DLGAP5, MDH1, PCLAF, PRKDC, EIF3L, H1-4, KRT14, CCT5, KPNA2, PRDX4, FABP5, KHDRBS1, FDPS, LSM8, ESD, CDK4, PAICS, PSMA2, SLC7A1, LDHB, NAA38, NDUFC2, UBB, COXFA4, RTRAF, PHB2, CNIH4, FLNA, NME1, IGFBP5, IFITM3, NAP1L1, CHCHD2, BOLA3, BIRC5, CCT4, DDX39A, PPP1R14B, LSM4, CKAP2, BCL7C, H1-3, COX7C, HSP90AB1, HP1BP3, ATP5MJ, CBX5, CCT7, EIF3M, DNAJC9, HNRNPM, TAF15, IFI27L2, NAP1L4, TIMM13, SNRPE, EEF1B2, NDUFAF8, ENY2, TPX2, TIMM10, IGFBP2, ZWINT, SERBP1, EIF4A1, COX4I1, AURKB, NDUFS5, CD81, METAP2, GMNN, PSMB2, KIF11, EIF3E, PSMB5, HSPE1, DDX5, CCDC34, COMMD6, SNRPA1, NDUFS6, HNRNPDL, PRMT1, MICOS10, PSMC3, TUBA1B, PBK, PTMA, ATP5F1A, SLC25A5, NUDT1, PTGES3, C1QBP, ANLN, CCT8, SNRPF, HSPA1A, TUBA1C, PAFAH1B3, NDUFB6, IFI16, YWHAQ, HNRNPA0, HMGN2, GADD45GIP1, NSA2, SNRPD2, CFL1, CYBA, NUDC, ATP1A1, TMEM106C, PARP1, NDUFB10, SOD1, JUN, PA2G4, PSMA7, SRSF3, RBMX, AKR1B10, SLC3A2, ATP5MC1, SYNE2, SNRPB, CBX3, COL17A1, PLP2, STMN1, HNRNPF, GPX4, TPM3, ID3, TUBB, TUFM, RRM2, NDUFAB1, ATP5MC2, RRM1, SYNCRIP, NOP53, HMGB3, DDX46, CKS1B, DTYMK, ENO1, ATP5PF, HELLS, PSMB9, PCNA, CDK1, SMC2, PHGDH, NDUFV1, ASPM, RNASEH2A, NASP, EBNA1BP2, PPIH, POLD2, ANXA5, NACA, MZT2A, ACAT2, RBIS, EIF3F, ATP5F1B, EIF5A, SSB, SSBP1, HNRNPD, DEK, CCT2, HNRNPR, PDCD5, SSRP1, EEF2, HNRNPU, GAPDH, IMPDH2, SNRPC, STOML2, EEF1D, LMNA, FXYD3, ARL6IP1, UQCRH, ATP5IF1, NUCLEOLIN, XRCC6, ADH5, APEX1, H1-5, EIF3K, HMGN1, ATP5F1C, MCM3, ATP5ME, SUPT16H, SF3B5, RANBP1, CAVIN1, UBE2T, AOPEP, ILF2, TKT, PTTG1, PSMB1, HLA-A, DUT, ATP5PO, UBE2C, PHB1, CACYBP, RACK1, PSMA4, ERP29, NPM1, NBEAL1, SIVA1, HMGB2, ARL6IP4, MCM7, PKM, PSME1, CXCL14, CALM2, TPR, NDUFB4, MZT2B, CLNS1A, CLIC1, SNRPD3, PFN1, SMC3, XRCC5, HSPD1, H2AX, H4C3, ATP5MG, CENPW, POLE3, CYC1, MAGOH, RPA3, H2AZ2, PDLIM1, HNRNPAB, HDGF, SNRPD1, NDUFS8, UBE2S

Column: 41467_2024_47647_MOESM5_ESM.xlsx-Suprabasal-gene
Genes (147): NDUFS7, HSPB1, FAM162A, SERF2, KRT6A, NDUFC1, POLR2L, ATP5F1D, NDUFA3, PDCD4, LAD1, PGAM1, CD9, COX6B1, MPZL2, COX7B, SERPINB3, COX6C, FAM3B, CHCHD10, NDUFA1, TMSB4X, TMSB10, NHERF1, SEC61G, DAPL1, LY6D, SH3BGRL3, TMEM141, DYNLL1, TXN, S100A11, DSC2, COXFA4, RAB25, COX7A2, PPP1R14B, MIF, ATP5PF, FXYD3, KRT13, C19orf33, SERPINB5, LYPD3, APRT, SLIRP, GUK1, CD24, UQCRB, SRP14, PPIA, ALDH3B2, NDUFB7, DSP, PERP, GBP6, COMT, MDH2, ATP5MK, NDUFB1, ALDH9A1, COPS9, ENSA, EIF5A, UQCR10, ADH7, SEC61B, JUP, CIAO2B, TRIM29, BARX2, PRDX1, ATP5F1C, ATP5PD, DEFB1, FABP5, COX7C, PKP1, CLIC1, ATP5F1B, CSTA, DSG3, TPD52L1, OST4, PPIC, ATP5MJ, S100A14, CALML3, CAPNS2, S100A7, S100A8, COX5B, LGALS7, CAPG, GSN, KRT6C, GJB2, CYB5A, SERPINB4, ALDH3A1, UQCR11, CRABP2, AQP3, MAL2, DBI, S100A2, KRT6B, COA3, GSTP1, CES2, SERPINB1, ATP5MF, CCND1, ATP5F1E, UQCRQ, TIMM8B, NFE2L2, DYNLT3, NDUFS6, IFI27, LGALS7B, PTGR1, KRT4, PKP3, TSPO, PRDX5, CITED4, NDUFB2, CMPK1, ATP5ME, SFN, CLTB, EIF6, FGFBP1, GPR15LG, ATP5MC3, POMP, S100A16, MYL6, ROMO1, ATP6V1F, SERPINB13, VAMP8, CIB1, RHOV, NAGK, NDUFS5

Column: 41467_2024_47647_MOESM5_ESM.xlsx-Apical_cell-gene
Genes (614): SLC20A2, KRT16, RNF169, LYNX1, LPIN2, TMEM40, PRDM1, EVPL, ZNF92, ZNRF1, SESN2, QSOX1, VSIG10L, TAX1BP1, B3GALT5, DNM2, RFK, UGCG, FOSL2, CST6, ARHGAP10, FCHO2, LRG1, CHP1, TMEM59, SASH1, YOD1, SNX33, MYO6, MAP2K1, UBE2G1, ARK2N, USP6NL, CDKN2AIP, SACK1A, ANXA9, TACC1, MALL, TTC22, RASAL2, MYEOV, BCR, CFLAR, RAB9A, NAPRT, STK39, RMND5A, MAP1LC3A, NECTIN2, HLCS, KRT80, KRT7, BPGM, PLCXD1, LYPLA1, SERTAD2, C6orf132, SRGAP1, NPAS2, PIK3IP1, NPEPPS, ABHD12, TRNP1, UPK3B, SLC16A3, RNASE7, GLMP, PI4K2A, EHD1, JUND, SDC4, TIPARP, LCE3E, COXFA4L2, ITSN2, SLPI, ABHD17C, LCN2, CRCT1, VASN, H1-0, CHAC1, GPRC5A, PSMC6, CAP1, SERPINB2, AIF1L, CEACAM5, GRPEL2, B3GNT3, CLDN7, NMRK1, PLK3, PLIN3, CDC50A, RASGEF1B, SAT1, FAM107B, NR1D2, SPRR2D, TCP11L2, S100A12, ASCC2, HMOX2, UBE2D3, MUC4, PDCD6, MAP1LC3B, TPRG1, SLK, GALNT1, CRISP3, SPINT1, GNA15, SNX9, TSPAN14, TRIM2, KRT78, ANXA11, ELF3, GBA1, PPP1R3C, PIM1, SDCBP2, RHOF, MCL1, PTK6, SCNN1B, CRYM, ZNF431, IVL, NRTN, TSPAN6, SYNPO2L, LDAF1, SPRR1A, MCU, ATP6V1D, TMEM45B, PANX2, F11R, PSCA, PER1, NIBAN2, EMC3, MUC22, SPRR2B, CDS1, VSIG2, PHACTR4, AFDN, DUSP4, UBE2H, GPCPD1, CGNL1, LMO7, CLCA4, CD59, KLK13, AVPI1, TP53BP2, SPRR3, BNIPL, DIAPH1, SH3GL1, SERPINB6, EMP1, OXSR1, GADD45B, PPP1CB, GPT2, HSPB8, MARCKS, TMBIM1, UBL3, ACADM, ASPG, TMPRSS11D, RASSF5, TJP3, KLK6, WWC1, ACAA1, USP53, SFTA2, SOWAHC, DCAF12, TOM1, IL6ST, SLCO4A1, HSBP1L1, EPS8L2, SLC12A6, MUC21, SLC66A2, MGLL, PLAC8, FOXO3, ECM1, NDRG2, TAB3, CD46, AREG, CITED2, CAPN14, KLK12, ZNF185, NABP1, LGALS3, CEACAM7, ARL4C, ZFAND5, TAB2, HMGA1, RBM10, HBP1, HMOX1, RAP2B, MT1G, CTTNBP2NL, IL1RN, PWWP2B, NEDD4L, TEAD1, CTSV, SORT1, PDP1, PTPN3, SECISBP2L, TIMP2, RIOK3, PABPC1, C1orf116, B4GALT5, CDC42EP5, H2AC6, TRIP10, DTX2, GMDS, TUFT1, TPM4, UBE2B, CTNNAL1, GID8, NCEH1, CD55, RBPMS, RNF11, LYPD2, KRT24, ARL8B, PDZK1IP1, RBMS1, STRADB, FRMD8, PORCN, S100A8, CNST, ATP1B1, UBE2D1, AFF4, IER5, CDKL5, DIO2, ANGPTL4, TPD52L2, CRYBG2, ISG15, PLBD1, FUT6, CD68, RNF39, CNFN, KRT23, AMOTL2, BZW1, MIDN, RALA, PDZD2, VPS4B, ARHGAP27, ITPRIP, TMPRSS11B, MAL, PHACTR2, MAFF, VAT1, CYSRT1, GCHFR, H1-2, ETHE1, TMPRSS11E, CARHSP1, NFKBIA, PLXNB2, DUSP5, ACTN4, DKK1, GABARAPL2, TMPRSS11A, KIFC3, YTHDC1, PELI1, DMKN, RNF223, SAMD9, EEIG1, FAM25A, SQSTM1, ARRDC3, NFKBIZ, PGAP6, STN1, SLURP1, PFKFB2, ILRUN, ABLIM1, SPNS2, CCNDBP1, TRIM16, RAB7A, CSTB, BMAL2, PITX1, UBAP1, ITGB8, ACTB, RDH13, PRSS3, MT2A, SAMD4B, VPS37B, KAZN, CHMP1B, SH3BGRL2, KRT19, SERINC2, PRSS27, ANKRD13A, ABHD3, IDI1, MAPK8, TSC22D2, ARLN, MUC20, SORBS2, GNAI2, ATG9B, PNPLA2, CAST, MACO1, EPHA2, ZSWIM4, MYZAP, AGFG2, MACC1, ARF6, NDFIP2, SNX24, GNG12, BCL2L1, PLEKHM1, CANT1, DNAJC5, SEC14L1, ZNF365, B4GALT1, PCDH1, S100A10, GLTP, PI3, TSC22D4, OSER1, NCCRP1, CAMK2N1, ZNF714, ITCH, DUOX2, SPRR2E, ZNF426, RNF145, SPRR2F, ADAM9, YWHAG, ADM, NDUFB11, GAK, ANKRD37, NT5C2, EDN2, MT1E, ADIPOR1, PPL, RAB5IF, PPP1R15A, PRSS8, TNIP1, NR1D1, CEACAM1, MTMR3, WASL, YIPF4, ZNF117, PIM3, SPRR2A, NCOR2, A2ML1, PICALM, ASAH1, SLC25A23, WDR26, TJP2, RAB11A, RNF10, SMIM5, S100A9, EHD3, DUSP1, MPZL3, MUC1, KATNBL1, MYL12A, CLIC3, ARRDC1, S100P, RANBP9, FTH1, HECTD1, UBE2R2, METRNL, TICAM1, TP53I11, FAM3D, KCTD20, ZDHHC20, N4BP1, ABLIM3, EIF4EBP2, PADI3, SFT2D2, CKAP4, SBSN, PAPSS2, CNOT1, EPG5, ANXA1, SDHA, FLG, SGTA, MMP24OS, CAB39, PPP4R1, RAB11FIP1, PAX9, TACSTD2, JUNB, TGFB1, CNKSR3, CKB, TMPRSS2, UBC, YPEL3, IER3, TP53INP2, LNX1, CLDN4, SACK1D, SPSB3, LRP10, R3HDM4, DOCK9, HES4, ESAM, MARCHF7, B3GNT8, HECA, DUSP14, PPDPF, TOB1, EGLN2, ADIRF, BNIP3, HILPDA, SPINK7, ACTG1, CRB3, PPP1R15B, MAGI3, PCBP1, GIPC1, DGAT1, IL1A, CPA4, PMAIP1, ATOSA, SPAG1, ADIPOR2, SPINK5, MXD1, TJP1, RAB5B, H2AJ, RND3, STK24, FBXO32, TGM3, LRRC20, MARCHF5, CPEB4, ST3GAL4, CSNK1E, DUOXA2, NAMPT, LY6K, CDC34, MAP2K3, MGAT1, KLK10, SPRR1B, EEF1A2, VMP1, KPRP, ADGRF1, MAP3K9, GPAT3, IFRD1, ATP6V1C2, MAB21L4, CRNN, PDCD6IP, SUN1, MT1F, TMEM127, HLA-E, HOPX, DENND2C, RHCG, GABRP, SCEL, LPIN1, GLUL, COXFA4L3, PRSS22, EXPH5, YPEL5, RBM47, ARHGDIB, RNF141, RNF222, ALDH1A3, BLVRB, ZFP36, SPTAN1, TRAF4, RHOD, DNAJB1, PEA15, CAPN2, ERO1A, DHRS9, PHLDA1, VSIR, VSIG10, MPRIP, SUSD6, FUT3, MT1M, HS3ST1, CD24, MROH6, ITPKC, SEC24C, GPX3, ABHD5, EPS8L1, PLSCR1, GRHL1, HPGD, PDLIM5, FMO2, UPP1, BAIAP2, TTC9, ALOX12, SRSF5, PPM1A, MT1H, CCNI, BICDL2, NECTIN4, KRT17, GNE, AHCY, CEACAM6, CAPN5, FBXO34, SPECC1, SHROOM3, SCNN1A, IL36A, IL18, CCNG2, PARD6B, RERE, KLK7, ACOX1, TOR1AIP2, MAPK3, ERBB3, HAPSTR1, PADI1, DENND10, SNCG, TMOD3

Column: 41467_2024_47647_MOESM6_ESM.xlsx-a_Macrophages_vs_dendritic_ce-gene
Genes (288): HLA-DQB2, CD207, TXN, C1QA, TLR4, CTSS, APOE, CCL4L2, KLF2, PMP22, CXCL8, MARCKSL1, GAA, SNX3, SDCBP, MS4A6A, ARRB2, SAT1, LAMP1, LTB, PLXDC2, NFKBIA, MSR1, MGAT4A, RB1, MAF, MAFB, LGALS2, CCL4, HEXB, SGPL1, GIMAP7, MFSD1, FCER1G, FOS, HBEGF, HINT1, LSP1, JUN, HLA-E, FYB1, PLEK2, AP1B1, BRI3, PRNP, ADAP2, CREG1, CD52, VIM, IER3, ITGAV, CANX, LAT2, ZNF331, TLR2, NAMPT, FCGRT, NET1, LPAR6, GPR155, ITPR2, OLFML2B, CRIP1, PKIB, PLCG2, DUSP1, SPP1, CLEC7A, NRG1, CD1E, SLC7A8, IL1B, CD93, COXFA4L3, APOC1, RNASE6, PLAU, SELENOP, CTSA, LACC1, EGR1, CD1A, HSP90AA1, HSP90B1, ICAM3, STAB1, FPR3, ASAH1, MRC1, DUSP6, PLD3, RHOB, GPNMB, GPR34, CXCL1, CXCL2, FCGBP, CTSL, QKI, CXCL3, PRDX1, RNF130, FTH1, A2M, PPA1, TNFRSF1B, BMP2K, NCF4, DMXL2, ACTG1, PTAFR, TIMP2, CD163L1, TFEC, HMOX1, C2, SERPINA1, CD209, CTSZ, CFP, S100B, BIRC3, VSIR, BCAP31, ITM2B, LAIR1, KCTD12, CCR1, LAPTM5, ZEB2, MS4A7, LGALS3, FCGR3A, HSPH1, PECAM1, AIF1, WDFY4, TRIM14, ADORA3, LAMP3, TMEM176B, CD81, CFD, CST7, SMCO4, ZFP36L1, CDH1, GATM, PRDM1, TBXAS1, NISCH, MMP9, TACSTD2, NAIP, PARM1, SLC38A1, GFRA2, SCARB2, FRMD4A, DAB2, GRN, BST2, HLA-DQA2, GNS, SLC7A7, ATP6AP2, NCF1, RNASET2, AP2A2, DAPP1, ATP6V1B2, C1QC, RAB31, GM2A, GLUL, NRP1, ARHGAP18, CEBPD, ACP5, OLFML3, NAP1L1, FCGR2A, TMSB10, SLC40A1, CLNK, FTL, LYZ, ABCA1, SPN, FCGR1A, RGCC, NCOA4, C12orf75, LIPA, C5AR1, TLR10, GIMAP4, OLR1, BASP1, LILRB2, AOAH, ADA2, NDRG2, PSAP, IL10, HEXA, FUCA1, EEF1B2, APLP2, CEBPB, PLTP, CTSC, SOD2, AKR1B1, RHOC, VSIG4, TMBIM6, CYBA, TMEM176A, FCER1A, PLA2G7, GABARAPL2, MERTK, HES1, CD163, CD36, MPEG1, ITGB5, CCL22, FSCN1, CD68, MS4A4A, ITGA9, CCL3L3, MMP14, COLGALT1, S100A10, LGMN, CLEC9A, RUNX3, SLCO2B1, IDO1, GLO1, TNFAIP3, RNASE1, IGF1, CCND2, AHR, C1QB, F13A1, MCOLN2, CMKLR1, HSPA1A, SH3PXD2B, TNFSF13B, CYBB, CD14, TMT1A, CAMK1, TREM2, NPC2, CTSB, TGFBI, FGL2, ZFP36L2, IFNGR2, NIBAN1, CD1C, ADAMDEC1, TMIGD3, TTYH3, LAMP2, UTRN, SASH1, CD63, SPIB, ANKH, RPN2, C3AR1, SPRED1, S100A6, CX3CR1, CTSD, FCGR2B, CYFIP1, CCL3, MARCKS, DNAJB1

Column: 41467_2024_47647_MOESM6_ESM.xlsx-b_SPP1_macrophage_DE_genes-gene
Genes (217): CSTB, SPATS2L, YWHAB, BNIP3L, P2RY13, F13A1, OLFML3, TPI1, GIMAP7, IGSF6, ITM2C, SLC11A1, GRINA, CYP1B1, KCNE1, MT1G, C5AR1, HLA-DPA1, IL4I1, CST7, BCAT1, IFI16, IFITM2, H2AC6, LACC1, CXCL3, GNA13, ALDOA, OLR1, SLC16A6, CD44, CTSC, BNIP3, PLCB2, CTSS, RNF144B, C1QB, PHACTR1, NDRG1, EPB41L3, RALA, ITPR2, THBS1, DDIT4, HSPA8, CYBA, HLA-DMB, ACSL4, GFRA2, SAP30, FRMD4A, TNFRSF1B, IL1R2, SLC16A3, PSME2, FPR1, SRGN, S100A9, AOAH, ARRDC3, MPEG1, LDHA, GRN, YWHAH, MS4A6A, MXD1, TRIM14, SIPA1L1, SPP1, SLC40A1, SLC2A3, RGCC, AREG, CARD9, HSP90AB1, MT1E, PYCARD, RAB13, HK2, FKBP1A, SH3BP5, PSMA4, MNDA, ATP5F1E, HMGB1, SATB1, RGS1, SLC16A10, GK, VMO1, GPNMB, CARD19, LTC4S, CLEC10A, TLR7, GIMAP4, PLD4, PLSCR1, ADAM8, MIF, KYNU, ARID5B, ARL4C, GLIPR2, ATP13A3, IL1RN, ATF5, SLCO2B1, FCER1A, C5AR2, SDS, ADISSP, MT1F, COXFA4, DUSP4, RHBDF2, SAMSN1, SAT1, CYBB, CLEC4E, CST3, CPVL, BASP1, CARD16, CEBPB, GSTO1, CXCR4, ERO1A, TGFBI, SLC25A5, FGL2, CD1E, HIPK2, STAB1, TYMP, FTH1, SMIM3, ELL2, C1QA, S100A10, TIMP1, ST14, GLIPR1, CREM, P4HA1, METRNL, MT1X, CLEC5A, PDPN, UPP1, ITGB7, DUT, AVPI1, FCGRT, AQP9, SOD2, NAMPT, MT2A, CD86, SDC2, LST1, JAML, GAPDH, SLC39A8, SMOX, ZNF395, CD109, CPD, SYTL3, ACSL1, FGD2, ITM2B, ATP5F1A, SLC7A11, HLA-DRB1, IL7R, RGS10, RAPGEF1, HES1, BTG1, DNASE1L3, RNASE1, GPR34, MARCKS, ARLN, LY86, EREG, CTSB, CXCL16, CEBPD, VAPA, AIF1, ANPEP, S100A8, TFRC, PGK1, COXFA4L3, FCER1G, VASH1, VAMP8, TUBA1B, CORO1A, VEGFA, GLUL, PID1, CYTIP, CX3CR1, VCAN, HBEGF, C1QC, CALHM6, PLIN2, PPT1, VIM, TREM1, CDKN1A, PLAUR

Column: 41467_2024_47647_MOESM6_ESM.xlsx-c_PLAC8_macrophage_DE_genes-gene
Genes (58): RNASE1, SLC40A1, LGMN, MT2A, SPP1, PPA1, PLAC8, CD1E, CCL4, PLD3, MS4A7, MARCKSL1, CD163L1, FCGBP, LPAR6, RUNX3, FOLR2, CLEC10A, CXCL1, MAF, NRP1, FCGR2A, CD48, APOE, SH3BGRL3, PTGS2, MSR1, TOP2A, FUCA1, CCL13, LGALS2, GPNMB, S100A6, CTSB, HMGB2, GLO1, SERPINF1, TIMP1, PRELID1, PLTP, CD163, IGF1, STAB1, VSIG4, STMN1, ADAMDEC1, ALDH2, GATM, S100A4, CTSD, FLNA, A2M, SLCO2B1, COTL1, DAB2, MARCKS, LYZ, SELENOP

Column: 41467_2024_47647_MOESM6_ESM.xlsx-d_cDC2A_vs_cDC2B_DE_genes-gene
Genes (198): CST3, CCL3, HEXB, CD1B, MMP12, C1orf54, IL22RA2, HLA-DRB5, CXCR4, KCNMB1, GNAO1, PSTPIP2, RAB31, SEPTIN6, RAC1, ANXA1, ITM2B, PECAM1, MS4A7, F13A1, ITGB7, CFAP73, MMP14, NAMPT, MYL12A, ANKRD55, TMEM273, HLA-A, AOAH, CD3E, IL1R2, MAFB, IL1B, ALOX15, S100B, KCTD12, PSAP, ZFP36L2, LGALS3, HLA-B, PLXDC2, FCER1A, ZEB2, TGFBI, S100A10, FCER1G, TPM2, S100A6, ERP29, TSPAN33, CKB, COTL1, ACOX1, NPC2, PHLDA2, PTPRE, CLEC10A, DUSP4, MCOLN2, HLA-DRA, VSIR, SOD2, CDH17, GAS2L3, A2M, SFTPD, SLC16A3, SERPINF1, RGCC, LBH, HLA-DRB1, FCGR2A, ANXA2, HMGCS1, C1QB, ARHGAP18, IL1RN, VSIG4, HLA-DQB1, LYZ, VEGFA, PLAUR, CEBPA, PRKCB, CA2, HIP1, FTL, CYFIP2, MPEG1, ID2, CSTA, LTB, CSF1R, RASAL2, CLEC7A, PPM1J, DYRK2, CD81, RBPJ, TNFSF13B, SLC18A2, PKIB, ACTG1, CD9, CLNK, CEBPD, FTH1, ZFP36, TRIM13, MFAP3L, CDKN1A, RAB32, TIMP1, CLEC2B, SERPINA1, CD74, FYB1, ERCC1, SGK1, MACROH2A1, TLR10, ACAP1, STAB1, FGL2, EMP3, DUSP6, EHD1, CD93, SPN, HLA-DQA1, AHNAK, ORAI2, VASP, FAM107B, IER3, TNFRSF1B, MYL9, FCGRT, ITGAX, ATP10A, CPVL, IFITM3, RUNX3, MTA3, AFF3, CD63, NOTCH4, TYROBP, SORL1, C1QA, MNDA, SSR3, CDH1, HLA-DPB1, MRC1, ASAP1, CXCL16, CD52, BASP1, ZNF331, ALOX5AP, PDGFRB, CYLD, CSF2RB, LDHB, LITAF, HLA-DMA, YBX3, FPR3, S100A11, EIF4G3, CD14, PIK3R6, FCGR2B, HLA-DPA1, CLEC5A, PRDM1, CTSS, ACTN1, IGF1, LPAR3, FDFT1, C12orf75, ASB2, DBI, CCNG2, CD68, TSPO, CCR6, CD44, C1QC, TYMP, S100A4, RIPOR2, DNASE1L3, SUSD3, LAT2, AXL

Column: 41467_2024_47647_MOESM7_ESM.xlsx-ILC2_marker-gene
Genes (116): CCNG2, KLRG1, NCR3, PMCH, CYSLTR1, STARD4, PLN, TTLL7, CREM, MMP25, IL17RB, PHLDA1, MAP3K8, GPR65, IFNGR1, SEC61B, PRKX, ST6GAL1, CHDH, MBOAT2, NTRK1, CD84, LPCAT2, NSMCE1, TMEM220, DUSP4, IFITM2, IL32, ACSL4, SELENOS, LAT2, IRS2, PLAAT3, TESPA1, C1orf162, AHR, KRT1, TSPAN13, FCER1G, ERN1, KDM1A, ID2, ALAS1, IL26, HLF, TENT5A, RGS18, AHI1, RHOBTB3, PTGS2, ATP8B4, PLIN2, SOX4, MAN1C1, LIF, NR3C1, SERPINB6, ABHD17B, KLRB1, EGR3, SOS1, LMO4, CXXC5, GNAQ, GPR171, DPP4, PPARG, ADAM19, IL13, IER3, NR4A3, AREG, RGS2, EGLN3, HPGD, SLC16A3, FES, NFKBID, PLAC8, NDFIP2, HPGDS, TIMP1, PLCL2, SRGN, DUSP6, TMEM273, ZG16B, IL5, IL18R1, PDLIM5, CSF2, CFAP36, TGFBR3, BACE2, STARD3NL, ATG14, NFKBIZ, SAMSN1, CTSW, GATA3, NR4A1, CXCL8, TMEM167A, IL4R, NFKBIA, CD63, PTGDR2, KLRD1, RGS16, PTP4A1, UQCC5, BIRC3, NT5DC2, IL33R, ALOX5AP, TNFSF10

Column: 41467_2024_47647_MOESM7_ESM.xlsx-Th2_marker-gene
Genes (91): PLIN2, CLEC2D, MAF, TNFSF10, CCNG2, IL17RB, CHDH, GADD45G, PHLDA1, DBI, THADA, TPI1, PLN, NFKBIZ, ALAS1, PDLIM5, NDUFC2, RBPJ, ZC2HC1A, AHR, PMCH, ICOS, TCTN3, NSMCE1, HPGDS, RABGAP1L, TMEM167A, MS4A6A, KLRB1, SERP1, NR3C1, TCN1, MT1X, HMGN3, CREM, PRR13, TINF2, INPP4B, ENTPD1, SAMSN1, CARD16, MT1F, TIMP1, SELENOT, LIF, RAD50, PLAAT3, CYSLTR1, GK, APP, NDFIP2, ACSL4, ZEB2, ATP6V0E1, GADD45A, FKBP1A, TESPA1, PLCG2, CLDND1, TMEM273, UCP2, PLCL2, SRGN, MT1E, IL5, NFATC3, LGALS8, NBEAL1, PPARG, B3GALT2, TIGIT, NDUFV2, GMPR2, ITM2A, GATA3, IL26, GPX1, GNAQ, HLF, LAIR2, ALOX5AP, NEDD8, DUSP4, NUDT4, ZBTB24, DUSP6, UQCRC2, DZIP3, IL13, CASP1, ITPR1

Column: 41467_2024_47647_MOESM10_ESM.xlsx-fig1d-gene
Genes (141): LILRB5, IL22, LILRA4, JCHAIN, IL33, MS4A1, CCL5, MZB1, IL4I1, CD160, VCAN, MMP9, IGF1, TPSAB1, CLEC10A, CCR3, HBB, COX4I2, RORC, NCR3, SLC16A10, IL5, ITGA1, SELL, ACKR1, IL1B, MS4A7, PLPP3, CD1E, FCGR3A, GATA3, INSR, TCF7L2, GBP6, CPA3, LEF1, MMP12, KLF2, FCGBP, IL17A, CADM1, CXCL12, CLC, CXCL2, TPSB2, IL33R, CXCR3, MTA3, IL1R2, CLEC9A, CCR6, GZMK, KRT81, SEMA3G, CCR7, CCL4, SERPINB3, IFNG, PROX1, FSCN1, KRT78, CTLA4, LST1, LILRB1, TSLP, TNFRSF13B, FOLR2, PCLAF, SPON2, XCL1, HBA2, TNF, CXCL8, PTGS2, HLA-DRB1, HBA1, FBLN2, TOB1, NOTCH3, PRR5, IL22RA2, CCL22, S100B, MEF2A, DERL3, KLRC2, MBOAT2, PIGR, IL13, CD207, CD1C, FGFBP2, TNFSF10, MKI67, XCR1, CDH17, IL2RA, PRDM16, HLA-DRA, BLK, RGS5, CD14, CCL21, HEY1, SCT, RGCC, GJA4, SELENOP, KLRB1, SPINK7, ITGB2, PLP1, KLRC1, SDC2, CD163L1, RIPOR2, ALOX15, LYVE1, CRNN, TOP2A, IL3RA, PLAC8, NRXN1, FOXP3, CCR2, CALML3, KLRG1, SPP1, PDGFRA, CCL2, KLRF1, CCL4L2, KRT15, SFRP2, ITGAX, HLA-DPA1, KIT, ZNF683, CD1A, S100A12, SELP

Column: 41467_2024_47647_MOESM10_ESM.xlsx-fig4e_1-gene
Genes (16): TOB1, ZNF683, CCR6, GATA3, CCR7, IL2RA, IL17A, SELL, CTLA4, LEF1, IL13, KLRC1, FOXP3, IL5, KLRC2, IL22

Column: 41467_2024_47647_MOESM10_ESM.xlsx-fig5c_pvalue-gene
Genes (7): IGF2, CFD, C3, C1S, IGFBP2, IL13RA2, GAS6

Column: 41467_2024_47647_MOESM10_ESM.xlsx-fig6f-gene
Genes (11): IL1RN, IL1B, IL18, IL37, IL36G, IL1A, IL38, IL36RN, IL36A, IL33, IL36B

Column: 41467_2024_47647_MOESM10_ESM.xlsx-figs_2d-gene
Genes (35): DEFA6, TPH1, SFTPB, KRT23, LHX5, GAST, SCGB3A2, ATP4A, ATP4B, SST, CES1, PGA5, PRSS2, APOA1, LYZ, ACTG2, DES, PLN, MUC6, TPPP3, RBP4, MMP7, TFF2, SFTPA1, HDC, PGA4, GHRL, CHGB, TFF1, GKN2, TM4SF4, ALDH1A3, MUC5AC, PGA3, PLA2G2A

Column: 41467_2024_47647_MOESM10_ESM.xlsx-figs_2g-gene
Genes (6): CRNN, CAV1, COL17A1, LY6D, KRT4, CAV2

Column: 41467_2024_47647_MOESM10_ESM.xlsx-figs_7b2-from1
Genes (44): IL26, BMP5, CSF2, CCL23, INHBB, CCL26, IL1B, SPP1, IL17A, TGFB2, TGFB1, CD40LG, TNFSF10, ICAM2, C3, IL5, IL15, CD24, IL13, ICAM1, INHBA, VCAM1, HLA-DRA, CCL2, IL4, SELPLG, IL18, CCL11, BMP7, PGF, SEMA3A, GDF11, MIF, IL16, ICAM3, CXCL12, HLA-E, VEGFB, IL6, LGALS1, TGFB3, VCAN, CCL15, IL33

Column: 41467_2024_47647_MOESM10_ESM.xlsx-figs_8a-from1
Genes (29): EFNA4, TNFSF11, TNFSF10, SEMA3A, BMP2, IL26, VCAM1, LGALS1, PDGFA, EFNA5, BMP5, SPP1, CXCL13, FN1, BMP4, IL13, CXCL12, CCL11, CCL19, TGFB3, VEGFB, PDGFC, PDGFB, C3, CD40LG, INHBA, VCAN, KITLG, LIF

Column: 41467_2024_47647_MOESM10_ESM.xlsx-figs_10c-gene
Genes (33): CAPN5, LRRC32, GATA3, SAMM50, FBN1, STAT6, KIF3A, SHROOM3, FLG, ATP10A, NOVA1, SPINK5, TGFB1, DHTKD1, CAPN14, ERBIN, SEMA6A, DOCK8, TNFRSF10B, CCL26, IL33R, TGFBR1, SNTB1, DSP, STAT3, KIF17, KLF13, SLC25A24, PTEN, WDR36, TSLP, TGFBR2, TIMP2

Column: 41467_2024_47647_MOESM10_ESM.xlsx-figs_10d-gene
Genes (52): SAMM50, SPINK5, FLG, TNFRSF10B, KIF3A, PNPLA3, FBN1, STAT6, IL4, EMSY, SHROOM3, P2RX6, DOCK8, TIMP2, STAT3, GATA3, CAPN5, CCL26, PTEN, ERICH5, DHTKD1, OGDHL, ATP10A, XKR6, BACH2, ANKRD27, SNTB1, DCC, CCDC81, ERBIN, WDR36, TSLP, HSF2BP, CLEC16A, TGFBR1, IL33R, CAPN14, SLC25A24, SEMA6A, KLF13, DSG1, CEP295NL, TGFB1, MEAK7, TNFRSF10C, CRLF2, LRRC32, TGFBR2, KIF17, TLR3, DSP, NOVA1
